Source: Rummagene, which extracts columns of genes from supplementary tables. Genes are given as human symbols even where the study used another organism, and not in the table's order.

Genes (13): ANG, ANGPT1, CCL2, GTF3A, HGF, IGF1, IL10, IL1B, PPARG, RPL13A, TGFB1, TNF, VEGFA
Column: main.nxml-Table_1-Gene

Genes (8): ANG, ANGPT1, CCL2, IL10, IL1B, TGFB1, TNF, VEGFA
Column: main.nxml-Table_2-Gene

Paper: PMC11736170
